Paper: PMC4858437
Gene lists read by software from the paper's tables and supplementary files (Rummagene). Names were converted to human gene symbols, whatever the organism studied; row order is not kept.

Column: v1.xml-Table_3-OfficialSymbol_b
Genes (18): ECH1, UGP2, GLUD1, TF, ECHDC2, CA1, PEBP1, PHGDH, GPT, HSPD1, SULT2A1, ALDH1B1, RACK1, HMGCS2, GLUD2, ETFA, SELENBP1, ALDH2

Column: v1.xml-Table_4-OfficialSymbol_b
Genes (36): NIT2, HSPA1B, SDHA, ALDH1L1, KRT8, ALDH4A1, PYGL, PCK2, CCDC22, EEF2, MSN, PCCA, NAA15, SYNCRIP, GALE, ATP5F1B, HP, NNMT, PRDX6, FTCD, KRT10, TPI1, CFB, HSPD1, ASS1, PSMC2, CES1, HSPA5, CPS1, ALDOB, FGG, CTSD, EPHX2, UROC1, AKR1A1, TST
